Source: Rummagene, which extracts columns of genes from supplementary tables. Genes are given as human symbols even where the study used another organism, and not in the table's order.

Genes (10): BGLAP, COL1A1, EMB, FBXW7, FGFR2, GAPDH, PIK3CA, PTEN, RET, SEMA6A
Column: 12951_2025_3983_MOESM1_ESM.docx-0-Gene

Paper: PMC12870914
